Source: Rummagene, which extracts columns of genes from supplementary tables. Genes are given as human symbols even where the study used another organism, and not in the table's order.

Genes (471): AMFR, ANAPC11, ANKIB1, APBB1, APBB2, APBB3, API5, AREL1, ARHGAP12, ARHGAP27, ARHGAP9, ARIH1, ARIH2, ARK2C, ATXN3, ATXN3L, BAG3, BAP1, BARD1, BFAR, BIRC2, BIRC3, BIRC5, BIRC6, BIRC7, BMI1, BRAP, BRCA1, BRCC3, CBL, CBLB, CBLC, CBLL1, CBLL2, CBX4, CCNB1IP1, CCNF, CEP164, CGRRF1, CHFR, CMTR1, CNOT4, COMMD3, COP1, COPS5, COPS6, CUL9, CYLD, DCST1, DGCR8, DMD, DRP2, DTX1, DTX2, DTX3, DTX3L, DTX4, DZIP3, ENC1, FANCL, FBXL22, FBXO32, FBXO47, FBXW10, FNBP4, FRMPD4, GAS7, HACE1, HECTD1, HECTD2, HECTD3, HECW1, HECW2, HERC1, HERC2, HERC3, HERC4, HERC5, HERC6, HLTF, HUWE1, IQGAP1, IQGAP2, ITCH, JOSD1, JOSD2, KCMF1, KEAP1, KMT2C, LMO7, LNX1, LNX2, LONRF1, LONRF2, LONRF3, LRSAM1, MAGI1, MAGI2, MAGI3, MALT1, MAP3K1, MDM2, MDM4, MEX3A, MEX3B, MEX3C, MEX3D, MGRN1, MIB1, MIB2, MID1, MID2, MKRN1, MKRN2, MKRN3, MNAT1, MRPL49, MSL2, MUL1, MYCBP2, MYLIP, MYSM1, NAIP, NCCRP1, NEDD4, NEDD4L, NEDD8, NEURL1, NEURL3, NFX1, NFXL1, NHLRC1, NSD2, NSMCE2, OBI1, OTUB1, OTUB2, OTUD1, OTUD4, OTUD5, OTUD6A, OTUD6B, OTUD7A, OTUD7B, PARP11, PCGF1, PCGF2, PCGF3, PCGF5, PCGF6, PCIF1, PDZRN3, PDZRN4, PEX10, PHF7, PHRF1, PIAS1, PIAS2, PIAS3, PIAS4, PIN1, PJA1, PJA2, PLEKHA5, PLEKHA7, PML, PPIL2, PPP1R11, PQBP1, PRAM1, PRKN, PRPF19, PRPF40A, PRPF40B, PRPF8, PSMD14, PSMD7, RAD18, RAG1, RAPSN, RBBP6, RBCK1, RBX1, RC3H1, RC3H2, RCHY1, RFFL, RFPL1, RFPL2, RFPL3, RFPL4A, RFPL4B, RFWD3, RING1, RNF10, RNF103, RNF11, RNF111, RNF112, RNF113A, RNF113B, RNF114, RNF115, RNF121, RNF122, RNF123, RNF125, RNF126, RNF128, RNF13, RNF130, RNF133, RNF135, RNF138, RNF139, RNF14, RNF141, RNF144A, RNF144B, RNF145, RNF146, RNF148, RNF149, RNF150, RNF151, RNF152, RNF157, RNF166, RNF167, RNF168, RNF169, RNF17, RNF170, RNF175, RNF180, RNF181, RNF182, RNF183, RNF185, RNF186, RNF19A, RNF19B, RNF2, RNF20, RNF207, RNF208, RNF212, RNF213, RNF214, RNF215, RNF216, RNF217, RNF220, RNF222, RNF24, RNF25, RNF26, RNF31, RNF32, RNF34, RNF38, RNF39, RNF4, RNF40, RNF41, RNF43, RNF44, RNF5, RNF6, RNF7, RNF8, RNFT1, RNFT2, RSPRY1, SAV1, SCAF11, SETD2, SH3RF1, SH3RF2, SH3RF3, SHPRH, SIAH1, SIAH2, SMURF1, SMURF2, SPOP, STAMBP, STAMBPL1, STUB1, STXBP4, SYVN1, TCERG1, TCERG1L, TNFAIP3, TOPORS, TRAF2, TRAF3, TRAF4, TRAF5, TRAF6, TRAF7, TRAIP, TRIM10, TRIM11, TRIM13, TRIM15, TRIM17, TRIM2, TRIM21, TRIM22, TRIM23, TRIM24, TRIM25, TRIM26, TRIM27, TRIM28, TRIM3, TRIM31, TRIM32, TRIM33, TRIM34, TRIM35, TRIM36, TRIM37, TRIM38, TRIM39, TRIM4, TRIM40, TRIM41, TRIM42, TRIM43, TRIM45, TRIM46, TRIM47, TRIM48, TRIM49, TRIM5, TRIM50, TRIM52, TRIM54, TRIM55, TRIM56, TRIM58, TRIM59, TRIM6, TRIM60, TRIM61, TRIM62, TRIM63, TRIM64, TRIM65, TRIM67, TRIM68, TRIM69, TRIM7, TRIM71, TRIM72, TRIM74, TRIM8, TRIM9, TRIML1, TRIP12, TTC3, UBE2D4, UBE2G2, UBE2H, UBE2Q2, UBE2U, UBE2W, UBE3A, UBE3B, UBE3C, UBE4A, UBE4B, UBOX5, UBR1, UBR2, UBR3, UBR4, UBR5, UBR7, UCHL1, UCHL3, UCHL5, UHRF1, UHRF2, UNK, UNKL, USP1, USP10, USP11, USP12, USP13, USP14, USP15, USP16, USP17L2, USP18, USP19, USP2, USP20, USP21, USP22, USP24, USP25, USP26, USP27X, USP28, USP29, USP3, USP30, USP31, USP32, USP33, USP34, USP35, USP36, USP37, USP38, USP39, USP4, USP40, USP42, USP43, USP44, USP45, USP46, USP47, USP48, USP49, USP5, USP50, USP51, USP53, USP54, USP6, USP6NL, USP7, USP8, USP9X, USP9Y, USPL1, UTRN, VCPIP1, VPS11, VPS18, VPS41, VPS8, WAC, WBP4, WDSUB1, WWC1, WWC2, WWOX, WWP1, WWP2, WWTR1, XIAP, YAP1, YOD1, ZFPL1, ZFTRAF1, ZMIZ1, ZMIZ2, ZNF598, ZNRF1, ZNRF2, ZNRF3, ZNRF4, ZRANB1, ZSWIM2
Column: 12967_2021_3173_MOESM1_ESM.xls-Total_ubiquitin_genes-Table_S1_Summary_of_a_list_of_UPS-related_genes
Caption: system (UPS)-related genes and extracted the corresponding expression data from the TCGA-BLCA cohort (Fig. **1**)  Additional file 1: Table S1. Summary of a list of UPS-related genes

Paper: PMC8670142
